Source: Rummagene, which extracts columns of genes from supplementary tables. Genes are given as human symbols even where the study used another organism, and not in the table's order.

Genes (26): ABCA4, CDH23, CERKL, CNGA1, CRB1, EYS, FSCN2, MERTK, MYO7A, NR2E3, PDE6B, PROM1, PRPF3, PRPF31, PRPH2, RDH12, RHO, RLBP1, RP1, RP2, RPE65, RPGR, SAG, TULP1, USH1G, USH2A
Column: 12863_2014_Article_143.pdf-6-Gene

Paper: PMC4271491
